Gene lists read by software from the paper's tables and supplementary files (Rummagene). Names were converted to human gene symbols, whatever the organism studied; row order is not kept.

Genes (62): SRSF9 SFPQ RBM25 SART1 SRSF1 RBM5 MBNL3 SRSF4 RBM6 RBM17 TRA2A KHDRBS1 PTBP1 HNRNPK SF3B2 RBM45 ESRP1 RBM3 SNW1 HPRT1 RBM22 SRSF3 SND1 DHX9 CELF4 MBNL2 SRSF10 RAVER2 TRA2B PRPF19 RBMX RAVER1 SRSF5 TCERG1 KHDRBS3 NOVA1 PRPF40A MAGOH SRPK1 RBM39 GAPDH U2AF2 RBM4 ESRP2 HNRNPF HNRNPA1 CELF1 SRSF6 ELAVL4 ACTB MBNL1 SRRM4 SRSF2 EIF4A3 SLU7 HNRNPA2B1 TIA1 RBM10 U2AF1 DHX8 SRRM1 HNRNPA3
Column: CTM2-12-e1102-s003.docx-2-Transcript
Caption: HCC compared to control NTAT from the discovery HCC cohort (Retrospective‐1) (Figure 1A; Table **S1)**  Supporting Information  Click here for additional data file

Genes (20): GK EIF4G2 CDK5RAP3 FN1 PYGL AMBP HNRNPDL CSNK1D SERPINF2 FABP1 SERBP1 AUP1 ACIN1 SERPINA7 FGFR4 ALDH1A1 PDIA3 ASXL1 CD46 RPS12
Column: CTM2-12-e1102-s003.docx-3-Transcript
Caption: HCC compared to control NTAT from the discovery HCC cohort (Retrospective‐1) (Figure 1A; Table **S1)**  Supporting Information  Click here for additional data file

Paper: PMC9684617
